Gene lists read by software from the paper's tables and supplementary files (Rummagene). Names were converted to human gene symbols, whatever the organism studied; row order is not kept.

Genes (21): A2M, ABCC4, ACTN1, ACVR2A, AGTPBP1, AMPD2, ANGPT1, AQP7, ASB3, ASIC2, ATP5PO, BCL7A, BMAL1, CABP5, CC2D2A, CD69, CDH12, CDH13, CDH18, CDH8, CDH9
Column: pone.0017002.s009.doc-0-Genes_analyzed_by_DAVID
Caption: no functional annotations provided by RefSeq were removed. The final gene list (147 genes; **Table S4**)  Candidate genes used for gene ontology analysis. (DOC)  Click here for additional data file

Genes (19): CELSR1, CHGA, CLEC2D, CLN5, CNTN5, CNTNAP2, CNTNAP5, CRIM1, CYLC2, CYP7B1, DCC, DISC1, DLG2, DNAH5, DOK6, DPH1, ECE1, EDIL3, EGLN1
Column: pone.0017002.s009.doc-0-Genes_analyzed_by_DAVID_1
Caption: no functional annotations provided by RefSeq were removed. The final gene list (147 genes; **Table S4**)  Candidate genes used for gene ontology analysis. (DOC)  Click here for additional data file

Genes (21): EIF2A, ELSPBP1, EPAS1, EPB41, ERC1, FANCL, FOXO1, FSHR, GLIS3, GNAT2, GNPAT, GOLGA5, GPR61, GRIA1, GRID2, GRIN2B, GRM7, GRM8, GSTM4, HAS2, MACROH2A1
Column: pone.0017002.s009.doc-0-Genes_analyzed_by_DAVID_2
Caption: no functional annotations provided by RefSeq were removed. The final gene list (147 genes; **Table S4**)  Candidate genes used for gene ontology analysis. (DOC)  Click here for additional data file

Genes (21): ADGRL2, ADGRL3, HLA-DQA1, HLA-DRB1, HLA-DRB5, HPSE2, IL10RB, IMMP2L, IPO13, ITSN1, KCNA4, KCNIP4, KIRREL3, KLHL1, KLRG1, LCORL, LEPR, LIG1, LRP1B, LRRC4C, MAP2K5
Column: pone.0017002.s009.doc-0-Genes_analyzed_by_DAVID_3
Caption: no functional annotations provided by RefSeq were removed. The final gene list (147 genes; **Table S4**)  Candidate genes used for gene ontology analysis. (DOC)  Click here for additional data file

Genes (21): MAT2B, ME3, MRPL39, MRPS9, MYC, NELL2, NKAIN2, NPAS3, NRG3, NRP2, NRXN3, NUDT12, OLFM4, OR6N1, OTOF, PARD3, PCDH15, PCDH20, PCDH7, PCDH9, PDE4B
Column: pone.0017002.s009.doc-0-Genes_analyzed_by_DAVID_4
Caption: no functional annotations provided by RefSeq were removed. The final gene list (147 genes; **Table S4**)  Candidate genes used for gene ontology analysis. (DOC)  Click here for additional data file

Genes (21): ARHGEF28, PDGFC, PGR, PIGF, PITX1, PKP2, PLA2G4C, PPFIA2, PREX1, PRIM2, PRKCE, PRSS23, PSMD9, PTPDC1, PTPRD, PTPRN2, RAB28, RHOQ, RPL10L, RUNX1, RUNX3
Column: pone.0017002.s009.doc-0-Genes_analyzed_by_DAVID_5
Caption: no functional annotations provided by RefSeq were removed. The final gene list (147 genes; **Table S4**)  Candidate genes used for gene ontology analysis. (DOC)  Click here for additional data file

Genes (21): RYR1, SAFB, SCN2A, SELENOT, SEMA6D, SGCZ, SLC8A1, SLCO1B3, SLITRK6, SMARCD3, SMG6, SOCS5, SRSF4, SVIL, TGFBR3, TMPRSS2, TSNAX, WARS2, WWOX, XPNPEP1, ZEB2
Column: pone.0017002.s009.doc-0-Genes_analyzed_by_DAVID_6
Caption: no functional annotations provided by RefSeq were removed. The final gene list (147 genes; **Table S4**)  Candidate genes used for gene ontology analysis. (DOC)  Click here for additional data file

Paper: PMC3046130
